Paper: PMC8922062
Source: Rummagene, which extracts columns of genes from supplementary tables. Genes are given as human symbols even where the study used another organism, and not in the table's order.

Column: 41390_2022_Article_1999.nxml--Gene
Caption: the CAGE-seq results. Several mRNAs were identified using Pearson’s correlation coefficient (Tables 3 and **4**)  Ranking of negatively correlated mRNAs with HSD11B1-AS1 during the acute phase of KDTRGV7RASSF4POLR1BMRPS33XYLBGHRLMRPS18BTMA16C11orf21RABGAP1LCTNND1MRPS25ARHGAP22HDAC9NAT10
Genes (14): ARHGAP22, C11orf21, CTNND1, GHRL, HDAC9, MRPS18B, MRPS25, MRPS33, NAT10, POLR1B, RABGAP1L, RASSF4, TMA16, XYLB
